Paper: PMC10996531
Source: Rummagene, which extracts columns of genes from supplementary tables. Genes are given as human symbols even where the study used another organism, and not in the table's order.

Column: media-1.docx-1-Gene
Genes (7): DDIT3 XBP1 FADS1 ATF6 ATF3 ATF4 PPIA

Column: media-1.docx-4-Antibody
Genes (7): ATF6 XBP1 GAPDH FADS1 ATF3 DDIT3 ATF4
